Paper: PMC6294258 (part 1 of 2)
Gene lists read by software from the paper's tables and supplementary files (Rummagene). Names were converted to human gene symbols, whatever the organism studied; row order is not kept.

Column: 41467_2018_7232_MOESM12_ESM.xlsx-Sheet1-PRAD_Polyamine_MR_Correlations; 41467_2018_7232_MOESM4_ESM.xlsx-Sheet1-Polyamine_Biosynthesis
Caption: between MMTR/background and MMTR/polyamine biosynthetic gene correlations was assessed by Kolmogorov–Smirnov test. (Supplementary Data **10**)  Supplementary Dataset 10
Genes (13): AMD1 AZIN1 MAT2A MAT2B OAZ1 OAZ2 OAZ3 ODC1 PAOX SAT1 SMOX SMS SRM

Column: 41467_2018_7232_MOESM4_ESM.xlsx-Sheet1-Cholesterol_Biosynthesis
Caption: by taking the absolute value of the log FC multiplied by the –log(adjusted p value):1\documentclass[1**2**]  Supplementary Dataset 2
Genes (24): ACAT2 CYP51A1 DHCR24 DHCR7 EBP FDFT1 FDPS GGPS1 HMGCR HMGCS1 HSD17B7 IDI1 LBR LIPA LSS MSMO1 MVD MVK NSDHL PMVK SC5D SOAT1 SQLE TM7SF2

Column: 41467_2018_7232_MOESM4_ESM.xlsx-Sheet1-Citric_Acid_Cycle
Caption: by taking the absolute value of the log FC multiplied by the –log(adjusted p value):1\documentclass[1**2**]  Supplementary Dataset 2
Genes (32): ACLY ACO1 ACO2 CS DLAT DLD DLST FH IDH1 IDH2 IDH3A IDH3B IDH3G MDH1 MDH2 MPC1 OGDH OGDHL PC PCK1 PCK2 PDHA1 PDHA2 PDHB PDHX SDHA SDHB SDHC SDHD SUCLA2 SUCLG1 SUCLG2

Column: 41467_2018_7232_MOESM4_ESM.xlsx-Sheet1-Cyclooxygenase_Arachidonic_Acid_Metabolism
Caption: by taking the absolute value of the log FC multiplied by the –log(adjusted p value):1\documentclass[1**2**]  Supplementary Dataset 2
Genes (6): ANXA1 MKNK1 PLA2G4A PTGS1 PTGS2 VIM

Column: 41467_2018_7232_MOESM4_ESM.xlsx-Sheet1-Prostaglandin_Biosynthesis
Caption: by taking the absolute value of the log FC multiplied by the –log(adjusted p value):1\documentclass[1**2**]  Supplementary Dataset 2
Genes (10): AKR1A1 AKR1B1 AKR1C3 CBR1 HPGDS PRXL2B PTGDS PTGES PTGES2 PTGES3

Column: 41467_2018_7232_MOESM4_ESM.xlsx-Sheet1-Purine_Biosynthesis
Caption: by taking the absolute value of the log FC multiplied by the –log(adjusted p value):1\documentclass[1**2**]  Supplementary Dataset 2
Genes (20): ADSL ADSS1 ADSS2 AK1 AK2 AK3 AK4 AK5 ATIC GART GMPS IMPDH1 IMPDH2 PAICS PFAS PPAT PRPS1 PRPS1L1 PRPS2 TAF9

Column: 41467_2018_7232_MOESM4_ESM.xlsx-Sheet1-Pyrimidine_Biosynthesis
Caption: by taking the absolute value of the log FC multiplied by the –log(adjusted p value):1\documentclass[1**2**]  Supplementary Dataset 2
Genes (12): CAD CMPK1 CMPK2 CTPS1 CTPS2 DHODH NME1 NME2 NME3 NME4 NME6 UMPS

Column: 41467_2018_7232_MOESM4_ESM.xlsx-Sheet1-Epinephrine_Biosynthesis
Caption: by taking the absolute value of the log FC multiplied by the –log(adjusted p value):1\documentclass[1**2**]  Supplementary Dataset 2
Genes (6): DBH DDC PNMT QDPR SLC18A2 TH

Column: 41467_2018_7232_MOESM4_ESM.xlsx-Sheet1-Norepinephrine_Biosynthesis
Caption: by taking the absolute value of the log FC multiplied by the –log(adjusted p value):1\documentclass[1**2**]  Supplementary Dataset 2
Genes (5): DBH DDC QDPR SLC18A2 TH

Column: 41467_2018_7232_MOESM4_ESM.xlsx-Sheet1-Fatty_Acid_Degradation
Caption: by taking the absolute value of the log FC multiplied by the –log(adjusted p value):1\documentclass[1**2**]  Supplementary Dataset 2
Genes (65): ABCD1 ABCD2 ACAA1 ACAA2 ACAD9 ACADL ACADM ACADS ACADSB ACADVL ACAT1 ACAT2 ACOX1 ACOX3 ACSBG1 ACSBG2 ACSL1 ACSL3 ACSL4 ACSL5 ACSL6 ACSM1 ACSM2A ACSM2B ACSM3 ACSM4 ACSS1 ACSS2 ACSS3 ADH1A ADH1B ADH1C ADH4 ADH5 ADH6 ADH7 ALDH1B1 ALDH2 ALDH3A2 ALDH7A1 ALDH9A1 CPT1A CPT1B CPT1C CPT2 CRAT CROT CYP4A11 CYP4A22 ECHS1 ECI1 ECI2 EHHADH ETFA ETFB ETFDH GCDH HADH HADHA HADHB HSD17B10 PEX11G PEX13 PEX14 SLC25A20

Column: 41467_2018_7232_MOESM4_ESM.xlsx-Sheet1-Fatty_Acid_Elongation
Caption: by taking the absolute value of the log FC multiplied by the –log(adjusted p value):1\documentclass[1**2**]  Supplementary Dataset 2
Genes (33): ACAA2 ACACA ACACB ACLY ACOT1 ACOT2 ACOT4 ACOT7 ECHS1 ELOVL1 ELOVL2 ELOVL3 ELOVL4 ELOVL5 ELOVL6 ELOVL7 FASN HACD1 HACD2 HACD3 HACD4 HADH HADHA HADHB HSD17B10 HSD17B12 MCAT MECR OLAH OXSM PPT1 PPT2 TECR

Column: 41467_2018_7232_MOESM4_ESM.xlsx-Sheet1-Fatty_Acid_Biosynthesis
Caption: by taking the absolute value of the log FC multiplied by the –log(adjusted p value):1\documentclass[1**2**]  Supplementary Dataset 2
Genes (13): ACACA ACACB ACSBG1 ACSBG2 ACSL1 ACSL3 ACSL4 ACSL5 ACSL6 FASN MCAT OLAH OXSM

Column: 41467_2018_7232_MOESM4_ESM.xlsx-Sheet1-Folate_One_Carbon_Metabolism
Caption: by taking the absolute value of the log FC multiplied by the –log(adjusted p value):1\documentclass[1**2**]  Supplementary Dataset 2
Genes (33): ALDH1L1 ALDH1L2 AMT ATIC DHFR DHFR2 DLD DMGDH FOLH1 FOLR1 FOLR2 FPGS FTCD GART GCSH GGH GLDC MTFMT MTHFD1 MTHFD1L MTHFD2 MTHFD2L MTHFR MTHFS MTR MTRR SARDH SHMT1 SHMT2 SLC19A1 SLC25A32 SLC46A1 TYMS

Column: 41467_2018_7232_MOESM4_ESM.xlsx-Sheet1-Folate_biosynthesis
Caption: by taking the absolute value of the log FC multiplied by the –log(adjusted p value):1\documentclass[1**2**]  Supplementary Dataset 2
Genes (14): ALPG ALPI ALPL ALPP DHFR DHFR2 FPGS GCH1 GGH MOCS1 MOCS2 PTS QDPR SPR

Column: 41467_2018_7232_MOESM4_ESM.xlsx-Sheet1-Gluconeogenesis
Caption: by taking the absolute value of the log FC multiplied by the –log(adjusted p value):1\documentclass[1**2**]  Supplementary Dataset 2
Genes (75): ACSS1 ACSS2 ADH1A ADH1B ADH1C ADH4 ADH5 ADH6 ADH7 ADPGK AKR1A1 ALDH1A3 ALDH1B1 ALDH2 ALDH3A1 ALDH3A2 ALDH3B1 ALDH3B2 ALDH7A1 ALDH9A1 ALDOA ALDOB ALDOC BPGM DLAT DLD ENO1 ENO2 ENO3 FBP1 FBP2 G6PC1 G6PC2 G6PC3 GALM GAPDH GAPDHS GCK GOT1 GOT2 GPI HK1 HK2 HK3 HKDC1 LDHA LDHAL6A LDHAL6B LDHB LDHC MDH2 MPC1 PANK1 PC PCK1 PCK2 PDHA1 PDHA2 PDHB PFKFB1 PFKL PFKM PFKP PGAM1 PGAM2 PGAM4 PGK1 PGK2 PGM1 PGM2 PKLR SLC25A11 SLC2A2 SLC37A4 TPI1

Column: 41467_2018_7232_MOESM4_ESM.xlsx-Sheet1-Glycolysis
Caption: by taking the absolute value of the log FC multiplied by the –log(adjusted p value):1\documentclass[1**2**]  Supplementary Dataset 2
Genes (71): ACSS1 ACSS2 ADH1A ADH1B ADH1C ADH4 ADH5 ADH6 ADH7 ADPGK AKR1A1 ALDH1A3 ALDH1B1 ALDH2 ALDH3A1 ALDH3A2 ALDH3B1 ALDH3B2 ALDH7A1 ALDH9A1 ALDOA ALDOB ALDOC BPGM DLAT DLD ENO1 ENO2 ENO3 FBP1 FBP2 G6PC1 G6PC2 GALM GAPDH GAPDHS GCK GPI HK1 HK2 HK3 HKDC1 LDHA LDHAL6A LDHAL6B LDHB LDHC PANK1 PCK1 PCK2 PDHA1 PDHA2 PDHB PFKFB1 PFKFB2 PFKFB3 PFKFB4 PFKL PFKM PFKP PGAM1 PGAM2 PGAM4 PGK1 PGK2 PGM1 PGM2 PKLR PKM SLC2A2 TPI1

Column: 41467_2018_7232_MOESM4_ESM.xlsx-Sheet1-Glycogen_Biosynthesis
Caption: by taking the absolute value of the log FC multiplied by the –log(adjusted p value):1\documentclass[1**2**]  Supplementary Dataset 2
Genes (18): GBE1 GCK GSK3A GSK3B GYG1 GYS1 GYS2 PGM1 PGM2 PGM3 PPP1CA PPP1CB PPP1CC PPP1R3A PPP1R3B PPP1R3C PPP1R3D PPP1R3E

Column: 41467_2018_7232_MOESM4_ESM.xlsx-Sheet1-Glycogen_Degradation
Caption: by taking the absolute value of the log FC multiplied by the –log(adjusted p value):1\documentclass[1**2**]  Supplementary Dataset 2
Genes (24): AGL CALM1 CALM2 CALM3 G6PC1 PGM1 PGM2 PGM3 PHKA1 PHKA2 PHKB PHKG1 PHKG2 PPP1CA PPP1CB PPP1CC PPP1R3A PPP1R3B PPP1R3C PPP1R3D PPP1R3E PYGB PYGL PYGM

Column: 41467_2018_7232_MOESM4_ESM.xlsx-Sheet1-Heme_Biosynthesis
Caption: by taking the absolute value of the log FC multiplied by the –log(adjusted p value):1\documentclass[1**2**]  Supplementary Dataset 2
Genes (9): ALAD ALAS1 ALAS2 CPOX FECH HMBS PPOX UROD UROS

Column: 41467_2018_7232_MOESM4_ESM.xlsx-Sheet1-Hexosamine_Biosynthesis
Caption: by taking the absolute value of the log FC multiplied by the –log(adjusted p value):1\documentclass[1**2**]  Supplementary Dataset 2
Genes (7): GFPT1 GNPNAT1 GPI OGA OGT PGM3 UAP1

Column: 41467_2018_7232_MOESM4_ESM.xlsx-Sheet1-Homocysteine_Biosynthesis
Caption: by taking the absolute value of the log FC multiplied by the –log(adjusted p value):1\documentclass[1**2**]  Supplementary Dataset 2
Genes (18): AHCY CARM1 COMT DOT1L GAMT HNMT MRM2 MTHFR NNMT PCMT1 PEMT PNMT PRMT1 PRMT5 PRMT6 RNMT SETDB1 SUV39H2

Column: 41467_2018_7232_MOESM4_ESM.xlsx-Sheet1-Remethylation
Caption: by taking the absolute value of the log FC multiplied by the –log(adjusted p value):1\documentclass[1**2**]  Supplementary Dataset 2
Genes (10): AHCY ALDH7A1 BHMT CHDH MAT2A MAT2B MTHFR MTR MTRR PEMT

Column: 41467_2018_7232_MOESM4_ESM.xlsx-Sheet1-Ketone_Biosynthesis_and_Metabolism
Caption: by taking the absolute value of the log FC multiplied by the –log(adjusted p value):1\documentclass[1**2**]  Supplementary Dataset 2
Genes (10): AACS ACAT1 ACAT2 BDH1 BDH2 HMGCL HMGCS1 HMGCS2 OXCT1 OXCT2

Column: 41467_2018_7232_MOESM4_ESM.xlsx-Sheet1-Kynurenine_Metabolism
Caption: by taking the absolute value of the log FC multiplied by the –log(adjusted p value):1\documentclass[1**2**]  Supplementary Dataset 2
Genes (12): AADAT ACMSD AFMID GOT2 HAAO IDO1 IDO2 KMO KYAT1 KYAT3 KYNU TDO2

Column: 41467_2018_7232_MOESM4_ESM.xlsx-Sheet1-Methionine_Cycle
Caption: by taking the absolute value of the log FC multiplied by the –log(adjusted p value):1\documentclass[1**2**]  Supplementary Dataset 2
Genes (48): AHCY AMD1 BHMT CARM1 CBS CHDH COMT CTH DNMT1 DNMT3A DNMT3B DOT1L EZH2 GAMT GNMT HNMT IL4I1 KMT5A MAT1A MAT2A MAT2B MRM2 MSRB2 MSRB3 MTAP MTFMT MTHFR MTR MTRR NNMT PCMT1 PEMT PNMT PRMT1 PRMT2 PRMT3 PRMT5 PRMT6 PRMT7 RNMT SETD7 SETDB1 SHMT1 SMS SMYD2 SRM SUV39H1 SUV39H2

Column: 41467_2018_7232_MOESM4_ESM.xlsx-Sheet1-Pentose_Phosphate
Caption: by taking the absolute value of the log FC multiplied by the –log(adjusted p value):1\documentclass[1**2**]  Supplementary Dataset 2
Genes (30): ALDOA ALDOB ALDOC DERA FBP1 FBP2 G6PD GLYCTK GPI H6PD IDNK PFKL PFKM PFKP PGD PGLS PGM1 PGM2 PRPS1 PRPS1L1 PRPS2 RBKS RGN RPE RPEL1 RPIA TALDO1 TKT TKTL1 TKTL2

Column: 41467_2018_7232_MOESM4_ESM.xlsx-Sheet1-Nicotinamide_Adenine_Metabolism
Caption: by taking the absolute value of the log FC multiplied by the –log(adjusted p value):1\documentclass[1**2**]  Supplementary Dataset 2
Genes (18): GAPDH GOT1 GOT2 GPD1 GPD2 MDH1 MDH2 NADK NADK2 NNT SLC1A3 SLC22A13 SLC25A11 SLC25A12 SLC25A13 SLC36A4 SLC5A8 SLC7A5

Column: 41467_2018_7232_MOESM4_ESM.xlsx-Sheet1-ADP-Ribosylation
Caption: by taking the absolute value of the log FC multiplied by the –log(adjusted p value):1\documentclass[1**2**]  Supplementary Dataset 2
Genes (26): APLF BST1 CD38 CHFR MACROD1 MACROD2 OARD1 PARG PARP1 PARP10 PARP11 PARP12 PARP14 PARP15 PARP16 PARP2 PARP3 PARP4 PARP6 PARP8 PARP9 RNF146 TIPARP TNKS TNKS2 ZC3HAV1

Column: 41467_2018_7232_MOESM4_ESM.xlsx-Sheet1-Nicotinamide_Adenine_Dinucleotide_Biosynthesis
Caption: by taking the absolute value of the log FC multiplied by the –log(adjusted p value):1\documentclass[1**2**]  Supplementary Dataset 2
Genes (9): NADSYN1 NAMPT NAPRT NMNAT1 NMNAT2 NMNAT3 NMRK1 NMRK2 QPRT

Column: 41467_2018_7232_MOESM4_ESM.xlsx-Sheet1-Nicotinate_and_Nicotinamide_Metabolism
Caption: by taking the absolute value of the log FC multiplied by the –log(adjusted p value):1\documentclass[1**2**]  Supplementary Dataset 2
Genes (29): AOX1 BST1 CD38 ENPP1 ENPP3 NADK NADK2 NADSYN1 NAMPT NAPRT NMNAT1 NMNAT2 NMNAT3 NMRK1 NMRK2 NNMT NNT NT5C NT5C1A NT5C1B NT5C1B-RDH14 NT5C2 NT5C3A NT5C3B NT5E NT5M NUDT12 PNP QPRT

Column: 41467_2018_7232_MOESM4_ESM.xlsx-Sheet1-Sirtuin_Nicotinamide_Metabolism
Caption: by taking the absolute value of the log FC multiplied by the –log(adjusted p value):1\documentclass[1**2**]  Supplementary Dataset 2
Genes (7): SIRT1 SIRT2 SIRT3 SIRT4 SIRT5 SIRT6 SIRT7

Column: 41467_2018_7232_MOESM4_ESM.xlsx-Sheet1-Pyruvate_Metabolism
Caption: by taking the absolute value of the log FC multiplied by the –log(adjusted p value):1\documentclass[1**2**]  Supplementary Dataset 2
Genes (48): ACACA ACACB ACAT1 ACAT2 ACOT12 ACSS1 ACSS2 ACYP1 ACYP2 AKR1B1 ALDH1B1 ALDH2 ALDH3A2 ALDH7A1 ALDH9A1 DLAT DLD FH GLO1 GRHPR HAGH HAGHL LDHA LDHAL6A LDHAL6B LDHB LDHC LDHD MDH1 MDH2 ME1 ME2 ME3 PC PCK1 PCK2 PDHA1 PDHA2 PDHB PDHX PDK1 PDK2 PDK3 PDK4 PDP1 PDP2 PKLR PKM

Column: 41467_2018_7232_MOESM4_ESM.xlsx-Sheet1-Retinoic_Acid_Metabolism
Caption: by taking the absolute value of the log FC multiplied by the –log(adjusted p value):1\documentclass[1**2**]  Supplementary Dataset 2
Genes (18): ALDH1A1 ALDH1A2 ALDH1A3 CES1 CRABP1 CRABP2 CYP26A1 CYP26B1 CYP26C1 DHRS9 FABP5 LRAT RBP1 RBP4 RDH10 RDH16 STRA6 TTR

Column: 41467_2018_7232_MOESM4_ESM.xlsx-Sheet1-Retinoid_Metabolism
Caption: by taking the absolute value of the log FC multiplied by the –log(adjusted p value):1\documentclass[1**2**]  Supplementary Dataset 2
Genes (15): ABCA4 LRAT OPN1LW OPN1MW OPN1SW RBP1 RBP3 RDH10 RDH11 RDH12 RDH5 RDH8 RHO RLBP1 RPE65

Column: 41467_2018_7232_MOESM4_ESM.xlsx-Sheet1-Retinol_Metabolism
Caption: by taking the absolute value of the log FC multiplied by the –log(adjusted p value):1\documentclass[1**2**]  Supplementary Dataset 2
Genes (87): ABCA1 ADH1A ADH1B ADH1C ADH4 ADH5 ADH6 ADH7 AKR1B10 ALDH1A1 ALDH1A2 AOX1 AWAT1 AWAT2 BCO1 CD36 CYP1A1 CYP1A2 CYP26A1 CYP26B1 CYP26C1 CYP2A13 CYP2A6 CYP2A7 CYP2B6 CYP2C18 CYP2C19 CYP2C8 CYP2C9 CYP2S1 CYP3A4 CYP3A43 CYP3A5 CYP3A7 CYP4A11 CYP4A22 DGAT1 DHRS3 DHRS4 DHRS4L2 DHRS9 DNAJB11 ERP29 HSD17B6 HSP90B1 HSPA5 HYOU1 LRAT PDIA2 PDIA4 PDIA6 PLB1 PNLIP PNLIPRP2 PNPLA4 PPIB RBP2 RDH10 RDH11 RDH12 RDH16 RDH5 RDH8 RETSAT RPE65 SCARB1 SDF2L1 SDR16C5 UGT1A1 UGT1A10 UGT1A3 UGT1A4 UGT1A5 UGT1A6 UGT1A7 UGT1A8 UGT1A9 UGT2A1 UGT2A2 UGT2A3 UGT2B10 UGT2B11 UGT2B15 UGT2B17 UGT2B28 UGT2B4 UGT2B7

Column: 41467_2018_7232_MOESM4_ESM.xlsx-Sheet1-Steroid_Hormone_Metabolism
Caption: by taking the absolute value of the log FC multiplied by the –log(adjusted p value):1\documentclass[1**2**]  Supplementary Dataset 2
Genes (60): AKR1C1 AKR1C2 AKR1C3 AKR1C4 AKR1D1 COMT CYP11A1 CYP11B1 CYP11B2 CYP17A1 CYP19A1 CYP1A1 CYP1B1 CYP21A2 CYP3A4 CYP3A43 CYP3A5 CYP3A7 CYP7A1 CYP7B1 FDX1 FDXR HSD11B1 HSD11B2 HSD17B1 HSD17B12 HSD17B2 HSD17B3 HSD17B6 HSD17B7 HSD17B8 HSD3B1 HSD3B2 POR SRD5A1 SRD5A2 SRD5A3 STAR STS SULT1E1 SULT2B1 UGT1A1 UGT1A10 UGT1A3 UGT1A4 UGT1A5 UGT1A6 UGT1A7 UGT1A8 UGT1A9 UGT2A1 UGT2A2 UGT2A3 UGT2B10 UGT2B11 UGT2B15 UGT2B17 UGT2B28 UGT2B4 UGT2B7

Column: 41467_2018_7232_MOESM4_ESM.xlsx-Sheet1-Aldosterone_Biosynthesis
Caption: by taking the absolute value of the log FC multiplied by the –log(adjusted p value):1\documentclass[1**2**]  Supplementary Dataset 2
Genes (8): CYP11A1 CYP11B1 CYP11B2 CYP21A2 FDX1 FDXR POR STAR

Column: 41467_2018_7232_MOESM4_ESM.xlsx-Sheet1-Cortisol_Biosynthesis
Caption: by taking the absolute value of the log FC multiplied by the –log(adjusted p value):1\documentclass[1**2**]  Supplementary Dataset 2
Genes (11): CYP11A1 CYP11B1 CYP11B2 CYP17A1 CYP21A2 FDX1 FDXR HSD3B1 HSD3B2 POR STAR

Column: 41467_2018_7232_MOESM4_ESM.xlsx-Sheet1-Estradiol_Biosynthesis
Caption: by taking the absolute value of the log FC multiplied by the –log(adjusted p value):1\documentclass[1**2**]  Supplementary Dataset 2
Genes (15): CYP11A1 CYP17A1 CYP19A1 FDX1 FDXR HSD17B1 HSD17B2 HSD17B3 HSD3B1 HSD3B2 POR STAR STS SULT1E1 SULT2A1

Column: 41467_2018_7232_MOESM4_ESM.xlsx-Sheet1-Testosterone_Biosynthesis
Caption: by taking the absolute value of the log FC multiplied by the –log(adjusted p value):1\documentclass[1**2**]  Supplementary Dataset 2
Genes (14): CYP11A1 CYP17A1 FDX1 FDXR HSD17B2 HSD17B3 HSD3B1 HSD3B2 POR SRD5A1 SRD5A2 STAR STS SULT2A1

Column: 41467_2018_7232_MOESM4_ESM.xlsx-Sheet1-Urea_Cycle
Caption: by taking the absolute value of the log FC multiplied by the –log(adjusted p value):1\documentclass[1**2**]  Supplementary Dataset 2
Genes (14): ARG1 ARG2 ASL ASS1 CPS1 GLS2 GLUD1 GOT2 GPT OTC SLC1A4 SLC1A5 SLC25A12 SLC25A15

Column: 41467_2018_7232_MOESM4_ESM.xlsx-Sheet1-Pentose_and_Glucuronate_Interconversions
Caption: by taking the absolute value of the log FC multiplied by the –log(adjusted p value):1\documentclass[1**2**]  Supplementary Dataset 2
Genes (36): AKR1A1 AKR1B1 AKR1B10 ALDH1B1 ALDH2 ALDH3A2 CRYL1 DCXR DHDH GUSB KL RPE RPEL1 SORD UGDH UGP2 UGT1A1 UGT1A10 UGT1A3 UGT1A4 UGT1A5 UGT1A6 UGT1A7 UGT1A8 UGT1A9 UGT2A1 UGT2A2 UGT2A3 UGT2B10 UGT2B11 UGT2B15 UGT2B17 UGT2B28 UGT2B4 UGT2B7 XYLB

Column: 41467_2018_7232_MOESM4_ESM.xlsx-Sheet1-Fructose_and_Mannose_Metabolism
Caption: by taking the absolute value of the log FC multiplied by the –log(adjusted p value):1\documentclass[1**2**]  Supplementary Dataset 2
Genes (33): AKR1B1 AKR1B10 ALDOA ALDOB ALDOC ENOSF1 FBP1 FBP2 FCSK FPGT GFUS GMDS GMPPA GMPPB HK1 HK2 HK3 HKDC1 KHK MPI PFKFB1 PFKFB2 PFKFB3 PFKFB4 PFKL PFKM PFKP PMM1 PMM2 SORD TIGAR TKFC TPI1

Column: 41467_2018_7232_MOESM4_ESM.xlsx-Sheet1-Galactose_Metabolism
Caption: by taking the absolute value of the log FC multiplied by the –log(adjusted p value):1\documentclass[1**2**]  Supplementary Dataset 2
Genes (31): AKR1B1 AKR1B10 B4GALT1 B4GALT2 G6PC1 G6PC2 G6PC3 GAA GALE GALK1 GALM GALT GANC GCK GLA GLB1 HK1 HK2 HK3 HKDC1 LALBA LCT MGAM MGAM2 PFKL PFKM PFKP PGM1 PGM2 SI UGP2

Column: 41467_2018_7232_MOESM4_ESM.xlsx-Sheet1-Ascorbate_and_Aldrate_Metabolism
Caption: by taking the absolute value of the log FC multiplied by the –log(adjusted p value):1\documentclass[1**2**]  Supplementary Dataset 2
Genes (27): ALDH1B1 ALDH2 ALDH3A2 ALDH7A1 ALDH9A1 MIOX RGN UGDH UGT1A1 UGT1A10 UGT1A3 UGT1A4 UGT1A5 UGT1A6 UGT1A7 UGT1A8 UGT1A9 UGT2A1 UGT2A2 UGT2A3 UGT2B10 UGT2B11 UGT2B15 UGT2B17 UGT2B28 UGT2B4 UGT2B7

Column: 41467_2018_7232_MOESM4_ESM.xlsx-Sheet1-Starch_and_Suctose_Metabolism
Caption: by taking the absolute value of the log FC multiplied by the –log(adjusted p value):1\documentclass[1**2**]  Supplementary Dataset 2
Genes (36): AGL AMY1A AMY1B AMY1C AMY2A AMY2B ENPP1 ENPP3 G6PC1 G6PC2 G6PC3 GAA GANC GBA3 GBE1 GCK GPI GYG1 GYG2 GYS1 GYS2 HK1 HK2 HK3 HKDC1 MGAM MGAM2 PGM1 PGM2 PGM2L1 PYGB PYGL PYGM SI TREH UGP2

Column: 41467_2018_7232_MOESM4_ESM.xlsx-Sheet1-Amino_Sugar_and_Nucleotide_Sugar_Metabolism
Caption: by taking the absolute value of the log FC multiplied by the –log(adjusted p value):1\documentclass[1**2**]  Supplementary Dataset 2
Genes (48): AMDHD2 CHIA CHIT1 CMAS CYB5R1 CYB5R2 CYB5R3 CYB5R4 CYB5R5 FCSK FPGT GALE GALK1 GALT GCK GFPT1 GFPT2 GFUS GMDS GMPPA GMPPB GNE GNPDA1 GNPDA2 GNPNAT1 GPI HEXA HEXB HK1 HK2 HK3 HKDC1 MPI NAGK NANP NANS NPL PGM1 PGM2 PGM3 PMM1 PMM2 RENBP UAP1 UAP1L1 UGDH UGP2 UXS1

Column: 41467_2018_7232_MOESM4_ESM.xlsx-Sheet1-Glyoxylate_and_Dicarboxylate_Metabolism
Caption: by taking the absolute value of the log FC multiplied by the –log(adjusted p value):1\documentclass[1**2**]  Supplementary Dataset 2
Genes (28): ACAT1 ACAT2 ACO1 ACO2 AFMID AGXT AMT CAT CS DLD GCSH GLDC GLUL GLYCTK GRHPR HAO1 HAO2 HOGA1 HYI MCEE MDH1 MDH2 MMUT PCCA PCCB PGP SHMT1 SHMT2

Column: 41467_2018_7232_MOESM4_ESM.xlsx-Sheet1-Propanoate_Metabolism
Caption: by taking the absolute value of the log FC multiplied by the –log(adjusted p value):1\documentclass[1**2**]  Supplementary Dataset 2
Genes (32): ABAT ACACA ACACB ACADM ACAT1 ACAT2 ACSS1 ACSS2 ACSS3 ALDH6A1 BCKDHA BCKDHB DBT DLD ECHDC1 ECHS1 EHHADH HADHA HIBCH LDHA LDHAL6A LDHAL6B LDHB LDHC MCEE MLYCD MMUT PCCA PCCB SUCLA2 SUCLG1 SUCLG2

Column: 41467_2018_7232_MOESM4_ESM.xlsx-Sheet1-Butanoate_Metabolism
Caption: by taking the absolute value of the log FC multiplied by the –log(adjusted p value):1\documentclass[1**2**]  Supplementary Dataset 2
Genes (28): AACS ABAT ACADS ACAT1 ACAT2 ACSM1 ACSM2A ACSM2B ACSM3 ACSM4 ACSM5 ACSM6 ALDH5A1 BDH1 BDH2 ECHS1 EHHADH GAD1 GAD2 HADH HADHA HMGCL HMGCLL1 HMGCS1 HMGCS2 L2HGDH OXCT1 OXCT2

Column: 41467_2018_7232_MOESM4_ESM.xlsx-Sheet1-Inositol_Phosphate_Metabolism
Caption: by taking the absolute value of the log FC multiplied by the –log(adjusted p value):1\documentclass[1**2**]  Supplementary Dataset 2
Genes (71): ALDH6A1 BPNT2 CDIPT IMPA1 IMPA2 INPP1 INPP4A INPP4B INPP5A INPP5B INPP5D INPP5E INPP5J INPP5K INPPL1 IPMK IPPK ISYNA1 ITPK1 ITPKA ITPKB ITPKC MINPP1 MIOX MTM1 MTMR1 MTMR14 MTMR2 MTMR3 MTMR4 MTMR6 MTMR7 MTMR8 OCRL PI4K2A PI4K2B PI4KA PI4KB PIK3C2A PIK3C2B PIK3C2G PIK3C3 PIK3CA PIK3CB PIK3CD PIK3CG PIKFYVE PIP4K2A PIP4K2B PIP4K2C PIP5K1A PIP5K1B PIP5K1C PIP5KL1 PLCB1 PLCB2 PLCB3 PLCB4 PLCD1 PLCD3 PLCD4 PLCE1 PLCG1 PLCG2 PLCH1 PLCH2 PLCZ1 PTEN SYNJ1 SYNJ2 TPI1

Column: 41467_2018_7232_MOESM4_ESM.xlsx-Sheet1-Oxidative_Phosphorylation
Caption: by taking the absolute value of the log FC multiplied by the –log(adjusted p value):1\documentclass[1**2**]  Supplementary Dataset 2
Genes (133): ATP12A ATP4A ATP4B ATP5F1A ATP5F1B ATP5F1C ATP5F1D ATP5F1E ATP5MC1 ATP5MC2 ATP5MC3 ATP5ME ATP5MF ATP5MG ATP5PB ATP5PD ATP5PF ATP5PO ATP6AP1 ATP6V0A1 ATP6V0A2 ATP6V0A4 ATP6V0B ATP6V0C ATP6V0D1 ATP6V0D2 ATP6V0E1 ATP6V0E2 ATP6V1A ATP6V1B1 ATP6V1B2 ATP6V1C1 ATP6V1C2 ATP6V1D ATP6V1E1 ATP6V1E2 ATP6V1F ATP6V1G1 ATP6V1G2 ATP6V1G3 ATP6V1H COX10 COX11 COX15 COX17 COX4I1 COX4I2 COX5A COX5B COX6A1 COX6A2 COX6B1 COX6B2 COX6C COX7A1 COX7A2 COX7A2L COX7B COX7B2 COX7C COX8A COX8C COXFA4 COXFA4L2 CYC1 LHPP MT-ATP6 MT-ATP8 MT-CO1 MT-CO2 MT-CO3 MT-CYB MT-ND1 MT-ND2 MT-ND3 MT-ND4 MT-ND4L MT-ND5 MT-ND6 NDUFA1 NDUFA10 NDUFA11 NDUFA12 NDUFA13 NDUFA2 NDUFA3 NDUFA5 NDUFA6 NDUFA7 NDUFA8 NDUFA9 NDUFAB1 NDUFB1 NDUFB10 NDUFB11 NDUFB2 NDUFB3 NDUFB4 NDUFB5 NDUFB6 NDUFB7 NDUFB8 NDUFB9 NDUFC1 NDUFC2 NDUFC2-KCTD14 NDUFS1 NDUFS2 NDUFS3 NDUFS4 NDUFS5 NDUFS6 NDUFS7 NDUFS8 NDUFV1 NDUFV2 NDUFV3 PPA1 PPA2 SDHA SDHB SDHC SDHD TCIRG1 UQCR10 UQCR11 UQCRB UQCRC1 UQCRC2 UQCRFS1 UQCRH UQCRHL UQCRQ

Column: 41467_2018_7232_MOESM4_ESM.xlsx-Sheet1-Nitrogen_Metabolism
Caption: by taking the absolute value of the log FC multiplied by the –log(adjusted p value):1\documentclass[1**2**]  Supplementary Dataset 2
Genes (17): CA1 CA12 CA13 CA14 CA2 CA3 CA4 CA5A CA5B CA6 CA7 CA8 CA9 CPS1 GLUD1 GLUD2 GLUL

Column: 41467_2018_7232_MOESM4_ESM.xlsx-Sheet1-Sulfur_Metabolism
Caption: by taking the absolute value of the log FC multiplied by the –log(adjusted p value):1\documentclass[1**2**]  Supplementary Dataset 2
Genes (10): BPNT1 BPNT2 CYCS ETHE1 MPST PAPSS1 PAPSS2 SQOR SUOX TST

Column: 41467_2018_7232_MOESM4_ESM.xlsx-Sheet1-Steroid_Biosynthesis
Caption: by taking the absolute value of the log FC multiplied by the –log(adjusted p value):1\documentclass[1**2**]  Supplementary Dataset 2
Genes (20): CEL CYP24A1 CYP27B1 CYP2R1 CYP51A1 DHCR24 DHCR7 EBP FAXDC2 FDFT1 HSD17B7 LIPA LSS MSMO1 NSDHL SC5D SOAT1 SOAT2 SQLE TM7SF2

Column: 41467_2018_7232_MOESM4_ESM.xlsx-Sheet1-Primary_Bile_Acid_Biosynthesis
Caption: by taking the absolute value of the log FC multiplied by the –log(adjusted p value):1\documentclass[1**2**]  Supplementary Dataset 2
Genes (16): ACOT8 ACOX2 AKR1C4 AKR1D1 AMACR BAAT CH25H CYP27A1 CYP39A1 CYP7A1 CYP7B1 CYP8B1 HSD17B4 HSD3B7 SCP2 SLC27A5

Column: 41467_2018_7232_MOESM4_ESM.xlsx-Sheet1-Steroid_Hormone_Biosynthesis
Caption: by taking the absolute value of the log FC multiplied by the –log(adjusted p value):1\documentclass[1**2**]  Supplementary Dataset 2
Genes (58): AKR1C1 AKR1C2 AKR1C3 AKR1C4 AKR1D1 COMT CYP11A1 CYP11B1 CYP11B2 CYP17A1 CYP19A1 CYP1A1 CYP1A2 CYP1B1 CYP21A2 CYP2E1 CYP3A4 CYP3A5 CYP3A7 CYP3A7-CYP3A51P CYP7A1 CYP7B1 HSD11B1 HSD11B2 HSD17B1 HSD17B12 HSD17B2 HSD17B3 HSD17B6 HSD17B7 HSD17B8 HSD3B1 HSD3B2 SRD5A1 SRD5A2 SRD5A3 STS SULT1E1 SULT2B1 UGT1A1 UGT1A10 UGT1A3 UGT1A4 UGT1A5 UGT1A6 UGT1A7 UGT1A8 UGT1A9 UGT2A1 UGT2A2 UGT2A3 UGT2B10 UGT2B11 UGT2B15 UGT2B17 UGT2B28 UGT2B4 UGT2B7
